Gene lists read by software from the paper's tables and supplementary files (Rummagene). Names were converted to human gene symbols, whatever the organism studied; row order is not kept.

Genes (790): LYPLA2, PSRC1, OS9, AIFM2, PCSK6, GPI, CDKN2B, UBALD2, TCF25, SIRAL2, SMIM15, ITGB4, KMT5A, ATP6V1D, FAM174A, TJP3, FKBP9, MRPL23, MORN1, DNAJB6, BROX, SPC24, IST1, DSC3, ITPRIP, DALRD3, RHOB, STARD5, MXD3, HDAC10, MTMR6, TNFRSF10D, CYYR1, CLCN2, MTLN, LTBP4, COQ10B, PIM3, CCNF, ZNF77, GSTK1, ACTR3C, RAP2B, ZNF646, PBK, ATXN2L, HDHD5, PLCXD2, RAB7A, AEN, TIMP1, PPIF, HGSNAT, ZC3H18, ANLN, NDUFB6, AURKA, FAM3B, PPP1CC, CCDC51, MICALL1, YIPF4, CDK12, COMT, DBNL, ADORA2B, LY6D, RPS6KL1, SRP9, CTF1, FCGRT, VSIG10, DNLZ, CDC20, PLOD1, ESRP1, SELENOS, ZNF581, EGR3, SDR42E1, KLF10, ERRFI1, ZFAND2B, H1-3, FXYD1, B9D2, ATIC, S100A5, NMRK1, GMFG, PPL, NTAQ1, TP63, GRIP2, IGFBP6, LETM1, KPNA2, SELENOK, NDUFA9, SSR4, CCNA2, BCL10, NDEL1, VDAC3, HNRNPAB, CSNK1G2, SERTAD1, THYN1, TRADD, PPID, CERS5, GSN, MYL6, MBIP, UBE2C, TOP2A, H2BC21, BTG2, EPHA2, ARID4B, SURF1, PHF13, CASP2, ANK3, SERPINB2, TRAF2, TK1, CLN6, HDAC1, TIPE3, KRT19, CENPT, ABO, PCLAF, ADIPOR1, DNAJB12, BMP2, SLURP1, ANKRD9, CUTA, TENT5C, CDC25B, HERPUD1, NUSAP1, IGFBP2, GGT5, ECHS1, ESRRA, PAPOLA, ASPSCR1, PITPNA, DIABLO, UTP14A, NME3, MLLT1, PRSS8, NSF, MYO5A, PRRT4, LTO1, KMT2E, PTGR3, ANKRD11, H2AZ2, ADCK2, BAG1, MSMP, RPL7L1, CAPG, SPRR3, WBP1L, CYP51A1, TMPO, TRIM26, MAP4K1, ADCK5, NDOR1, RAPGEFL1, U2AF2, LYPD6, RAMP1, SEMA3B, UNC45A, RNF166, LYPD5, FGFBP1, UBP1, IGLL1, TERF2, PEX16, SH3BP5L, AKIP1, TPPP3, UBE2H, NUAK2, ECT2, SLC22A23, EVI5L, TGM5, HSPB8, EIF1, DNASE1, ENDOU, H1-0, CBR3, RARRES2, F2RL1, LTB4R2, KHDC4, HMGB2, GOLM1, MEF2D, ARHGEF1, MAOA, LRRC3B, AKIRIN1, MROH6, STAM2, ADISSP, EGR2, TOB2, MAGIX, ARHGAP1, COL17A1, KLF6, SLC15A4, NAXD, RCAN1, SC5D, DUSP7, KIF2C, MBLAC1, TENT4B, ODC1, CCDC61, TXNDC17, TSTD1, TIMM10B, REX1BD, SHKBP1, MMP28, NUP160, GCLC, GRK6, BIRC5, TMEM150B, EIF3A, RRM2B, B4GALT4, LDB1, UGDH, BORA, SOCS3, PPP1R7, CIRBP, STX3, BAHD1, TRMT61A, SMARCC1, WRNIP1, ARL8A, FDX1, IMP3, HERC4, TMED1, ACTA2, PTK2, SLCO4A1, LMF2, TRIB1, COX14, IFT20, HMGCL, ZNF33B, SLC30A9, ABHD8, POFUT2, YY1, RREB1, GAMT, CDK5RAP2, NCMAP, TMEM185A, PHLDA1, NDUFS7, BTBD3, TARBP2, RPS27L, ST6GALNAC2, KIF11, VPS13D, CENPF, HSD17B2, SNF8, KLF4, GNS, MAPRE1, CSAD, RETREG3, LRP3, RTN3, AMDHD2, KRT8, MTA1, PHB1, OXR1, IL17REL, NQO2, MGRN1, PRSS53, TSPAN4, CEACAM19, IGFBP5, IER5, INSIG1, UBQLN4, CLTB, MRPL12, BMP1, CCRL2, SIRT7, CHCHD7, IER2, TIAL1, TBL1X, DESI1, PIK3R2, NOL3, CRYAB, MAFK, TMX2, TMEM126A, BSPRY, FXYD3, WDR74, IVNS1ABP, FOSB, SERINC5, ICAM2, MTCH1, DUSP6, MND1, NR1I3, PNRC1, ATP6V0A1, ATF3, FBXW12, FNDC10, DDX5, ASS1, THAP4, EMC3, UBE2A, PSAP, KIFC3, NME4, LAMTOR4, PPP6R2, SNAI2, BICD2, MPST, PSMD11, CCN1, UXT, PLAUR, NSDHL, ADAM15, PRIM1, PLEKHM2, RGS12, ALG5, SFT2D2, BET1, PNP, PLVAP, RND3, THAP7, IQGAP1, KLHDC8B, RNASEK, TRPV4, SRSF5, DSC2, NDUFB9, CYP1A1, IQGAP2, ARL6IP4, BAG6, IL36B, ZNF575, CDC42EP4, FAH, SAMM50, RSRP1, MFSD12, SERINC1, GMCL1, ZRANB2, TIGD5, CTDSPL, BUB1B, CTBP1, IFT27, TRAPPC6A, SDR16C5, TSFM, PRKAB2, PROM2, KCNK6, ITPRID2, HOOK2, NEK7, MRPL14, SLC20A1, SAYSD1, SNX33, TAF10, OSGIN1, PTPRF, UFSP1, NFU1, PPP1R15A, ARHGEF10L, EME2, TMPRSS13, TACC3, PLEKHN1, NAA10, DNAJC19, POFUT1, RSRC2, SLC39A7, RNF181, TUFT1, ECHDC3, CRLS1, LYNX1, KRT6B, KIFC1, TOMM6, HIP1R, PML, ARL5B, RHNO1, TTC38, PLPP3, ZFTRAF1, DCTN4, IFITM2, ASPG, TIPE1, HK1, SEMA4B, HBEGF, PPRC1, MRPL39, IGSF6, BHLHE40, EEF1AKMT1, YKT6, IRF6, SCAND1, FMO5, CHID1, ISCA1, FOXN3, ECM1, TRAK1, RACK1, FXYD5, LDHA, MAP3K8, MFSD6, FKBP2, NEIL1, DOCK8, LMNA, DUSP15, SLC25A25, SPTAN1, AKAP8L, DPY30, PUS1, SEL1L, RGS1, MIF4GD, SETD5, FBXO17, ATP6V1C2, H2AX, RHOD, TRIM65, MKI67, MCL1, NDUFAF1, DESI2, SNRPA, CTNNBIP1, TXLNG, CLN8, FPGS, MAFF, ACTB, RACGAP1, ARHGEF16, SMDT1, CLDND1, SFTPC, BECN1, IL1RAP, GDPD2, LMNB2, SLTM, THAP11, MCRS1, TRMT44, PRKX, TMEM176B, SCYL3, IL36A, PRDM1, RAB20, CDCA8, ATAT1, NAA20, PCDH1, CUL4A, NCSTN, ACTR10, ACAT2, CNTROB, PDK3, SAFB, NCAPD2, BAG5, HRAS, MPZL2, OGFR, BPHL, FRRS1, PHGDH, NRARP, PRC1, ARG1, GUK1, CARS2, MTPN, TMEM87A, MRPS33, SKA3, CD82, TXNL4A, CRTAP, RDH11, DLGAP5, MAP1LC3A, WHR1, CYSTM1, GLRX2, DDRGK1, SRSF2, KXD1, BRMS1, HES1, SRXN1, KRT15, RRM1, MFSD2A, ABHD4, RBBP8, DEDD2, FCER1G, CMTM7, SULT1A1, IRF2, ETFDH, IGFBP3, SLCO2A1, FCMR, PARP6, BCL3, AKR1C4, TMEM42, CXorf38, SLC9A2, MRRF, LPO, MPRIP, AKIRIN2, SMARCE1, SRPK1, JUP, MYL6B, TACC2, MEGF9, SUPT5H, HNRNPH1, HNRNPF, ATP6V1B1, ZMYND11, KRAS, LRBA, PIK3CB, EPS8, KIF23, UQCC3, APMAP, ITSN2, PAM16, PLEK2, MFAP4, SACK1D, LRRFIP1, DNAJA3, MZF1, SLC25A42, SRF, ATP6V0A4, NGEF, UCHL3, CSRNP1, PAQR6, CTDSP1, DDB2, CIAO2A, NOP56, AQP6, DNAJC30, COMMD4, MCAT, TMEM204, CNDP2, B3GNT6, KRT35, KDELR2, KIF22, BUD31, CCT3, GSR, NEK2, PRDX2, TROAP, MTRF1L, H1-2, NET1, SERTAD3, SLC35A4, CDC42EP5, CFAP73, DYNLRB1, SREBF2, CDCA3, MRPS23, TMEM100, MRPL20, CPEB2, OVOL1, JUN, RYBP, ESPL1, ARID4A, MR1, ETS2, DDX6, FLOT2, INPP5A, POLR1F, AGPAT2, ANKRD24, AZGP1, BEST2, CHTOP, LGALS9, MX1, TGFBI, MUC1, HMCES, SEMA3F, SPIRE2, PDLIM2, ZDHHC7, ZFP36, COLQ, CXCL12, CDC42BPG, TBCD, CENPM, MISP, SLC25A33, PFDN6, TMEM222, CLPB, LYPD2, PTBP1, CX3CL1, KATNA1, FLYWCH2, GEMIN7, FZR1, PLK1, GJB6, PAK4, DSP, MIPEP, RAD21, WIPF2, EFNB1, LRRC8E, CCNB1, CCDC167, NR2C2AP, LGALS1, HSPD1, MID1IP1, MAX, DUSP16, KIF20A, CSNK1E, STMN1, PSEN1, UNC119B, EIF1B, IL17D, COL3A1, ISOC2, MPC1, NR4A1, VHL, GSTM1, LXN, TMEM164, JMJD6, CLSTN1, PLA2G4F, AP1S2, LSM7, RNF5, COQ9, ID2, CCDC106, MYL9, CDKN3, ZYX, FOXA1, COL16A1, B3GNT7, RUFY1, TSPAN31, WFDC5, KRT36, CKAP2L, SPATA24, QSOX1, ATXN7, H2AC6, TPM4, PSAT1, PMF1, SREBF1, PICALM, HJURP, MAFG, TRIM28, TESC, TEAD1, TMEM80, APOD, HNRNPDL, ZFP36L1, AGAP3, TDRP, FH, PRKAR2A, OSBPL5, PABPN1, SLC14A1, LPCAT3, ELN, RARA, PCID2, PNKP, FOSL1, LTB, TCEAL8, SARNP, ASCC2, SLC29A1, SLC10A6, UQCC4, MBNL2
Column: 41598_2018_37397_MOESM13_ESM.xlsx-EDGER_D0_VS_D1-gene_short_name
Caption: Dataset S6-(1)

Genes (630): SIDT1, UBE2H, ELMOD3, ESRRA, CCDC6, SURF1, APOBEC3A, COL7A1, MYD88, GPX3, TRAPPC2, NUDCD3, SAE1, DEDD, PLVAP, PAM16, LMNB2, ISCA1, PDK3, MYL6B, SMUG1, PLD3, MAST4, MEGF9, GGCT, EHD1, PPARG, FABP4, TUFT1, ZC3H18, JUN, VDAC3, CD44, NPEPPS, SDR16C5, RSRP1, HADHB, DBNL, KPNA2, ZFP36L1, TLE5, TM2D3, PSMB10, PCNP, H2BC21, PEX16, RHOB, IFRD1, AP1S2, GJB6, PCID2, TPM2, FYRD1, ERRFI1, UBIAD1, PGAP2, ATP6V1F, JCHAIN, VPS13D, MIPEP, BARX1, FAM229B, CDCA7, ATP1B1, NR2F6, UBAP1, CXCL8, AGPAT2, ITPRIPL2, CNDP2, INIP, PCMT1, PPIF, ZNF185, BRMS1, LCAT, GBA2, AGPS, FAM20B, TMEM41A, KATNA1, TMX2, GUK1, RND3, MR1, ZFP36, NDUFB1, DCAF16, LRRC8E, SERF1A, RALGAPA2, AKIP1, NRARP, NCOA4, RACK1, TEAD3, STXBP5, PNP, DDX27, TRIM41, PRR5L, FOXN3, SLC15A4, CASP2, MARK2, CARS2, TNFRSF10D, PPP1R15A, IGFBP6, RARRES2, GSN, HDAC1, ABR, ATP6V1D, MSMP, PGAP6, SPHK2, TJP3, QTRT1, SLC9A2, TP63, TXNRD1, TMEM165, S100A11, RNF220, XG, RP9, DUSP6, LGALS9, FAM3D, SRP9, HNRNPF, MTRF1L, SDS, MRPL12, UFSP2, NDUFS8, SLC20A1, COPS7A, SLC25A25, EGR3, CMPK2, RCAN1, HSPB8, FMO5, NUMA1, MISP, RAP2B, GNS, ACY1, GPR87, REX1BD, ATP13A3, PRICKLE3, MIF4GD, IP6K2, SOD1, GDPD2, SERINC1, ATP2B1, LDLRAD3, ACAA1, SPRR3, CLYBL, ACP3, MTRFR, LYPLA2, TBL1X, SOD2, FOS, ACTA2, BTF3L4, SNRPC, MFAP4, GMCL1, CTBP2, STAT3, PARP9, DSC3, DNASE1, FOSL1, SNAPIN, ASCC2, CSKMT, MRPL14, TCAF2, IDI1, PER1, PDGFC, TMEM80, SLC27A1, PSAP, FLYWCH2, CYP1A1, PLPP3, OXR1, COL14A1, SH3BGRL, CCT6A, TMC6, ISG20, RSRC2, KCNK5, DENND10, LRATD1, UQCC4, DDB2, IGLL1, GYG2, ATP6V0A1, RALB, SRRM1, CXCL12, EIF4H, CLTB, SERPINB6, TNPO2, TSC22D4, PPL, PSORS1C2, HOMER3, GREM1, NOP56, SIRT7, CCL8, TSTD1, PNPLA2, ID1, PRR13, NR2F1, RABGGTA, ZNF428, GK, CEP95, TIAL1, MRPS23, TMEM181, GSK3A, ARPIN, ALG14, MID1IP1, ECM1, OSBPL5, PIM1, SERTAD3, CCDC24, DYNLRB1, PLET1, NSG1, SLC5A8, C2, HNRNPDL, PTGS1, IGFBP2, GPR160, NDUFB6, TAP2, TMEM59, EML2, NAA20, CDKN2B, NEK7, MICALL1, CDC42EP4, PDHX, SUPT5H, GLUD1, UBL5, DARS1, IRF6, MRRF, FUBP1, TDRP, CCL21, SCAND1, CUEDC2, SF3B1, CFDP1, PLCXD2, MAOA, UBA7, CCDC167, GNL3, MYL6, RNF213, CNTROB, DNAJC30, ARF4, SLC1A1, HIBCH, ERO1A, SNX6, BUD31, MEDAG, KRT6B, POLA1, ESYT2, MAGIX, RTN3, CIAO2A, PPRC1, RAPGEFL1, FBXO17, ARID4B, PPFIBP1, SPSB1, WNT5A, PCYT2, NKAP, DGKA, FOXK2, HNRNPD, MRPL45, AAMDC, CHTOP, LAPTM5, CAMSAP3, SYS1, PDXK, PLEKHO1, SRSF2, MAP4, SLC25A33, HNRNPK, SMAD2, ATIC, PAPOLA, SH3BP5L, PCDH1, DPP9, SPINK5, RALGAPB, TMEM203, TOM1L2, RAB7A, TBL1XR1, NAA10, GMDS, SLTM, TMCO6, ID2, GTF2A2, RGS1, CRYL1, UFC1, IL36B, EFCAB11, MRPL23, MMAB, SLC75A1, FKBP11, ULBP3, PPM1B, CAMK1, PAFAH2, COL3A1, BAHD1, RXRA, TMEM150B, YKT6, LTO1, CLN8, PRSS8, SLC14A1, EIF1B, POFUT1, PABPN1, SRBD1, ANXA4, NME4, QSOX1, CSAD, IQGAP1, FABP3, PBX1, KLHDC9, ADORA2B, ARHGDIG, PRRC2C, ACADL, PROM2, B9D2, CXorf38, SAMD12, ZWILCH, BAIAP2, MUSTN1, DLG2, PPP1R7, BICD2, MYO19, RUFY1, TRIM35, OSGIN1, BANF1, ST6GALNAC2, ZNF24, ARL8A, ENTPD4, PRKX, TICAM1, SERINC5, TTC38, MAX, SPRYD3, SEMA3B, CCN1, IL18BP, CLK1, ZNF581, GRIP2, EIF3J, HNRNPAB, IL19, RIGI, TIMM8B, PIN4, DGCR2, IL6ST, PDLIM2, COQ7, TRD, PACSIN3, EGFR, TRMT61A, TMEM164, RHBDD2, JUNB, PLXNB2, MAP4K4, NUDT21, SLC39A7, B4GALNT3, HGSNAT, B4GALT4, SLC25A1, SMARCE1, ADAM15, HIP1R, GBP4, UBL3, EFNB1, NBR1, CD74, DPY30, NCSTN, WARS1, BTG2, FBXW2, F2RL1, CXCL11, FNDC10, ARHGEF1, AOX1, WBP1L, CTF1, RBM42, SRSF5, IGFBP3, ATG4D, SNRPD1, ATF3, SSR4, COXFA4L2, HERC3, GSTK1, FLOT2, SLC25A36, SLC67A1, MBD1, CHMP2A, NCOR2, TRAPPC12, PCYT1A, CCDC61, PLAA, PSAT1, ATP6V1B1, CHI3L2, VDAC1, PTPMT1, CYYR1, WIPF2, BTBD6, MAP3K4, CLTC, TMEM11, OR51E1, TSLIG1, ZNF326, SUGT1, MXRA8, PRSS27, ECHDC1, SULT2B1, NMNAT1, NR4A1, CFAP73, CYB561D1, CEBPZ, AKR1C4, PRKAB2, DSC2, RRBP1, VPS26C, CXCL9, MCM2, ABO, TMEM185A, LMNA, HYOU1, FOSB, RAB5C, MNMIP1, MSC, MLH1, SLC10A6, SRP14, TGM2, LRRFIP1, BHLHE40, CLCN2, USP18, CIB2, EFNA5, NUDT15, LTB, ATP5MK, TMEM79, S1PR5, TTLL10, AREG, NDUFB11, MYCBP2, MUC1, DUSP1, OOEP, NSDHL, PPP2R5C, SOCS3, FHIP2B, PUM2, KLF4, NUCKS1, IRF2, HGH1, DDAH2, LDHB, WFDC2, COX14, TRIM65, CXCL6, PARVA, LETM1, STK17B, WIPI2, ARG1, EGR1, IST1, BAK1, TMPRSS11A, DNAJC17, CDPF1, ACVR1B, ADSL, MOG, SPTBN1, NDUFA1, ZC3H14, FAM3B, ISG15, MRPL57, EVL, RTL8C, TBCD, NTAN1, BEX2, NOXA1, ANKRD13A, UAP1, ZNF664, LNPK, FDXR, ZFYVE21, HNRNPH1, STK40, CERS5, FCER1G, KIF1C, ELF5, AK1, LY6D, DNPH1, DNAL4, APOD, HBEGF, PDLIM7, TINAGL1, DNAJB12, ARLN, ROMO1, VGLL4, PHGDH, DNAJC19, ARL5B, TPT1, AFDN, ANK3, PTPRCAP, MT1E, UBP1, ARRDC3, CANT1, CHMP6, CRNN, ECHDC3, DEK, SEMA4C, CRTAP, EPSTI1, IER5, KLF10, NABP2, SAFB, UBE2S, POLR1F, MYADM, SPTAN1, RNASEK, AP2A2
Column: 41598_2018_37397_MOESM13_ESM.xlsx-EDGER_D0_VS_D3-gene_short_name
Caption: Dataset S6-(1)

Genes (993): SLC43A3, PPP1R10, CASP2, MPRIP, PAQR6, TMEM176A, MRPL28, ELOB, IFI27, PSMD8, SMDT1, TMEM125, TFE3, TCEAL8, RBM3, AQP6, NDOR1, USP19, MX1, TMEM234, COLQ, EPS8L1, TPI1, ZNF414, NDUFS4, P2RY2, IL17RC, GPT, NAA20, C1orf122, ZNF593, RPL10, RPL19, TMEM150B, CCER2, RNF170, TAF1C, RPS19BP1, CSKMT, CNTROB, ABTB1, BCL6, NET1, SURF2, GSR, MKNK2, ROCK1, VAMP5, DPM3, PNPLA8, TGM5, PIM3, SNRPD1, HERC4, RACK1, CYP1B1, PRDX2, NRARP, CIZ1, SPIRE2, KLF12, CSF1R, SPC24, ABHD8, FNDC10, MINK1, CD59, ID1, ASCC2, PLEKHN1, VPS13D, DNASE1, H2BC21, CTSZ, ADSS1, MTFR1, PMVK, ECI2, GAMT, LIG1, STRN3, IGFBP3, HAX1, NOS3, PSMG4, CYBA, PDXK, NUDT16, TRAPPC5, NTAQ1, GNL3L, EIF6, PDE6A, RPL39, SERINC5, NELFE, MCRIP2, ATP5MC2, ELF5, PYGB, BAMBI, SUGT1, TCTA, ACOT8, PSMG3, POMC, CUEDC2, MRPL12, PNP, RTN3, MRPL41, PDLIM2, TMEM229B, ERI3, ATP5F1D, DPT, SIRAL2, PIN1, NCK2, APRT, PLXNB1, RHBDL1, QSOX1, TOM1L2, SERPINB6, RAB5B, HBQ1, POLR1D, NAXE, MAX, LETM1, UBP1, ADCK5, DDX39A, CFD, SAMD4B, MBIP, ZNF385A, UCHL3, MZF1, GPR35, INAVA, ISOC2, PELP1, FXYD1, DDRGK1, VARS1, UBALD2, SLC25A42, AKAP8L, CDH3, CRNN, RANGRF, SEPTIN7, SMG5, SRXN1, RNF181, ATP5MJ, RNF220, RPL10A, SLC25A40, FLYWCH2, IER5, IL1RAP, GLUL, MRPL36, HRAS, PNN, ATP5ME, PSMB9, HDAC1, THAP7, PRXL2A, GREM1, RSRP1, PSME1, CMBL, C1orf116, DNPEP, CXXC1, KRTCAP3, ANK3, AKR1C4, SWAP70, NUDC, HK1, HS3ST6, CHKB, CTBP1, COQ9, YIPF3, ABLIM1, S100A5, EML2, LAMTOR4, GFUS, RBBP8, CDC42EP4, NUDT8, AHCYL2, CIAO3, FAH, GAS6, ERC1, UBA7, IGFBP6, SIRT7, TBL1X, HIP1R, CTF1, MAOB, BAG6, LIN37, ABHD11, SC5D, DGCR2, ECHDC1, MED11, ERO1A, ESRP1, AP1S2, GSTA1, ZNF384, TCF25, CLYBL, RNF123, SLTM, NOP56, DCTN1, LRRC24, SMARCE1, COX14, INO80B, SUGP2, DBR1, SNAP29, RPS14, EIF3A, EEFSEC, GNL3, UTP18, SELENOW, PSMB10, PHGDH, MRPL14, COX5B, SAFB2, FOXE1, BOP1, IL36RN, CRACR2B, IVNS1ABP, TACC2, NLE1, UFSP1, DNAJC4, PTMS, MR1, DDT, KDELR2, HDHD3, DDB2, POLR1F, OXA1L, ALKBH6, RPS15, MRPS2, NKIRAS2, CARS2, DUSP23, CTTNBP2, CDC42BPG, MYL6B, TMEM134, RPL36, ELOF1, BAD, RPL37A, PRLR, FOXP4, ZMAT5, WIPI2, UGDH, CYP1A1, COX4I1, PTGDS, TIMP2, ISCA1, MAPK8IP1, H2AX, RETN, HINT2, JARID2, JOSD2, PTGES3, ACADL, WNT5A, NDUFA13, KATNA1, UNC119B, FCER1G, PEX11G, TMEM223, ISG15, ATP5MC1, TRIM28, SLC2A4RG, MYO18A, CUTA, NICOL1, TMED2, IGFBP2, HDAC11, ETS2, SEMA4C, RNASEH2C, SERTAD3, URAD, RPL28, ECSIT, YIF1B, ACO1, SLURP1, RPL13A, DNLZ, LSM2, SSR4, PEX16, B9D1, CNPY3, HSDL2, MAOA, KRT19, MRPL54, TXNL1, ARL6IP4, TMEM50B, NUDT16L1, SETD5, SERBP1, PROM2, FYRD1, ZNF428, EXOSC4, GMPPB, MRPL40, PNKD, SOCS3, KRT15, LGALS1, CAST, DGAT1, TIMM17A, GMPPA, GCHFR, DSC2, DGCR6L, SPINK5, DQX1, RPS28, RHBDD2, ARPIN, GINS2, SPRYD3, KLF10, B4GALNT3, TMEM147, SQLE, POFUT1, STARD5, SHISA4, PNPLA2, ANKRD9, PAOX, PYCARD, IFT22, SMAD2, BHLHE40, EVPL, ANAPC11, JUP, PA2G4, UPP1, RPS11, IDH3G, COL6A2, GSC2, NSDHL, PIP4K2C, DIPK1C, PHPT1, GNB1L, HM13, PRSS2, FDXR, SSBP4, HIF1A, NUDT1, SLC29A1, TICAM1, ZNHIT1, PSAT1, PDLIM4, DDX49, MVD, C1QC, WDR54, LYPLA2, ABO, CRIP1, SLC20A1, ZNF581, CERS5, GSS, MFGE8, IFT27, RWDD2B, CGN, MSMO1, PPP1R7, FAM219B, SLC5A6, C1QTNF5, MOB2, MICALL1, RPS9, NME3, LRRFIP1, RPL7A, MID1IP1, EGLN2, CD99, TMEM185A, SELENOM, CYYR1, CD74, TMEM222, CD55, NDUFB7, GLRX2, ARG1, S100A1, RABIF, AKAP1, ASMTL, GPI, OVOL1, CHST4, PPP1R13L, SF1, TIMM8B, BRMS1, CDC50A, RPS20, RALY, ARSL, PPP1R16A, BLVRB, DDX27, ZMYND19, ALOX15B, FAU, LMO1, ENDOG, CSNK1G2, IFNLR1, ST8SIA4, NCSTN, NUDT22, NSMCE1, SLC25A21, NHERF1, ARFGAP3, ANKRD22, NCK1, UQCR11, BUD31, LMF2, SLC33A2, S100A2, LGALSL, PPME1, SLC30A1, GSTM1, ERF, BCAP31, DNPH1, UBAP1, AURKAIP1, CCDC167, BACC1, FTL, ANXA4, ATG4D, METAP2, B3GAT3, MIF4GD, OTUB1, CLUH, TMEM127, EGR2, LGALS4, TUFT1, PRSS35, RPLP2, SMARCD3, DHTKD1, AP2S1, BORCS8, DRC12, AKR7A2, ZDHHC12, LIMK2, CCS, KRT17, IRF3, RPUSD3, COMMD9, DDX5, CDPF1, SPARC, TBCD, FXYD6, NECTIN4, IL20RB, PKP4, TFIP11, PSENEN, NEK7, OAZ2, CLN8, TJP3, HNRNPDL, FLOT2, VAMP8, NECTIN1, PSMB3, SLC12A7, RFNG, MRPL58, SNRPD2, TREX1, PRSS53, DPCD, TYROBP, SNRPN, MEPCE, APOE, SLC38A2, TIAL1, NR4A1, GSTA5, IQGAP1, C1QA, CBY1, COG1, TCIRG1, NAGK, ALDH1A3, HPCA, TIPARP, SQOR, LYPD5, IL17RA, RNF208, CXCL16, SLC35H1, SIVA1, RPS17, ZFTRAF1, TIMM10B, MVB12A, S100A16, GATD1, NFIC, BGN, TRAPPC2, MSMP, STK25, DCTN3, LGALS9, DENND6B, TMC4, MRPL21, CCL21, ILKAP, NDUFS3, NCOR2, SCRN2, TMEM160, CDC34, AK1, CCL5, SPON2, BRD8, EIF3D, NOLC1, FLT3LG, DKKL1, UQCC4, POFUT2, NDUFS7, TMEM40, GPANK1, GRIP2, KCNN4, ERRFI1, NDUFB6, AMDHD2, MRPL23, GDPD3, MTFP1, STOML2, RNASEK, ISYNA1, LTB, PCYT2, DHRS1, LTO1, CARHSP1, FUT4, IRF7, BZW1, SAMM50, D2HGDH, ACTA2, CIST1, LYRM4, ST6GALNAC2, AIG1, ZNF185, BLOC1S1, GSK3A, CAMK2N2, TMEM101, REX1BD, AIP, TRIM47, ARFIP1, ATF5, EIF4EBP3, ARFRP1, RCN3, TMX2, H2AJ, CLPB, G3BP2, NDUFB9, RPL24, MRPS25, SPTSSB, FAM43A, MARK2, STXBP2, FAM3B, RNF167, IDH3B, HSD17B8, NENF, PLPP3, S100A13, EHD1, MPG, ARHGEF1, TDRP, MPST, RPS5, PABPN1, CHID1, FOXA1, SCNN1A, UBE2G2, PSMC1, KCNK6, PUF60, BECN1, PLXNB2, METTL22, RPS3, RHBDD3, MTLN, GJB6, XAB2, PPP6R1, RHBDD1, TMEM214, MICOS13, CHCHD5, NT5DC2, UGT1A1, TMEM80, ARRDC4, PAFAH1B3, NAT9, SLC25A11, ATP13A2, ECHDC3, ITPA, SH3BP5L, NUDT14, DHPS, GGT5, EEF1D, BCL7C, LIFR, LSP1, LGR6, SERTM1, LAD1, RENBP, MIER1, MRPS34, SLC14A1, PAPOLA, SLC67A1, NDUFS8, CLASP1, UFSP2, TRAPPC4, AQP5, PRSS27, PLP2, ELMOD3, UBE2H, TRMT61A, MPZL2, SMS, TPPP3, PCID2, TBL3, NOSIP, PIN4, CLDN5, SMTN, RPL38, MATK, S100A9, TNP2, COXFA4L2, GFER, FKBP11, POLR2L, CYP26A1, CXCL12, ZSWIM7, ANTKMT, ATP6V0E1, LSR, NOP53, PARP6, NDUFA7, PAPSS2, FOSB, PPRC1, ARHGDIA, ATOX1, ATF3, PTPRA, C1QTNF12, MSRA, HNRNPH1, NEDD9, EIF3G, RPSA, C8G, ARL5B, SECISBP2, SLC25A25, CST6, UBA52, COX7A1, PFKFB4, ZFP36, MTA1, COPE, HACL2, RGS12, FAM234A, ANAPC16, SPPL3, RABAC1, FDX2, RPL8, MAP1LC3A, RAMP2, TSPO, MRPS18A, IFI6, BAK1, PARVA, HNRNPD, TRD, B4GALT4, BRI3, GTF2F1, SCO2, APEH, PMF1, AGPS, THYN1, TANGO2, KRT35, CD44, ZC3H18, RAPGEFL1, EPHA1, WSB2, POLD4, PRXL2B, PTPRCAP, BTG2, NYAP2, VEGFB, HBEGF, RPS19, RUFY1, FASTKD4, CYTH2, ANG, PSMD13, NOXA1, NAA10, TRAPPC9, SAFB, CTSH, COL3A1, SURF1, LRRC14, PLA2G4F, TRIM35, NARF, ARRDC3, ODC1, PSRC1, CYSRT1, IFITM5, TGM2, FXYD3, NT5C, FKBP8, ESRRA, MLX, TIMP1, GPX4, SELENBP1, TMED1, ETNPPL, CDO1, A2M, NOL12, MRTFB, RIGI, RPL18A, CDC42EP5, ATP1A1, CTU2, EGLN3, ZBTB48, CHP1, CNDP2, FBXL15, TRAPPC1, GUK1, ARMC7, TIMM50, SYS1, PSMD4, MFSD6, PRDX6, STUB1, PUSL1, MXD3, TECR, NSUN5, PCBP2, NQO2, UBXN1, CHMP7, EBP, HDAC10, PLA2G3, CCT6A, STAP2, ESD, IFI27L2, APP, CFAP73, TFPT, RGS1, OXR1, MAT2A, UTP14A, MCRIP1, METTL27, PTPA, ALS2CL, RPL29, GPR143, DHRS7B, YY1, CCL14, PPM1M, MAPK6, TPM4, TRAPPC6A, CISD3, NDUFA8, ZNF580, COX6B1, EDEM2, LRRC26, RSRC2, SRSF2, IFITM3, CYCS, MED29, RAB21, SERINC2, MYL6, WBP1, RABGGTA, PI3, SF3B1, SNRPB, PRDX5, MRPL27, VPS51, PRSS8, BRD2, JCHAIN, ARL4A, CD2BP2, TRMT2A, SELENOO, THAP3, FBRSL1, SRRT, DDX3X, TGM1, UBE2A, ARL8A, PACSIN3, BCKDHA, TUBGCP2, ERCC1, ZWILCH, MRRF, KMT5A, NOP58, PKP3, TPRG1L, RPL23A, SDF2L1, ARHGEF16, TTC38, MIF, PPIF, HIBCH, VPS26C, ETFB, ARF4, ADAM15, ANKRD24, SNX8, PRKAB2, CYP51A1, ZDHHC7, LYPD2, SLC10A6, IER5L, RPS18, SDR42E1, GSTK1, ZDHHC1, UBL4A, SLC35A4, RPS29, DBNL, CCDC124, HGSNAT, PPM1B, NEDD8, AAMDC, FAAP20, SLC41A3, CRTAP, MCL1, COA3, IGFBP5, NSUN2, BAG1, FAM13B, SEZ6
Column: 41598_2018_37397_MOESM13_ESM.xlsx-EDGER_D0_VS_D7_W_B29-gene_short_name
Caption: Dataset S6-(1)

Genes (423): PLVAP, ERC1, SPTLC2, CRTAP, UFSP2, CCDC167, NOL3, RARRES2, SUGT1, AIFM2, SAFB2, EGR2, CARS2, PDXK, PAPSS2, NYAP2, SULT2B1, PRSS8, ABLIM1, ERF, TNPO2, SLC14A1, SEMA3B, LRRFIP1, PTPRA, TMEM127, PIM3, ARRDC4, SPIRE2, DNAJA3, CDC50A, METAP2, CSNK1G2, SDHA, PLCD1, IL20RB, NOP58, SLTM, LIFR, KLF12, EML2, HIBCH, CHST4, SLC25A21, CCL21, SLC25A25, ELOVL1, SERBP1, CFAP73, SERTM1, DHTKD1, MAT2A, TNFRSF6B, TRAPPC2, ALOX15B, RSRP1, ARL5B, NTAQ1, PARP6, FAM131C, CUTA, ZC3H18, SLC20A1, RNF220, CD59, ANXA4, PCDH1, APP, ZNF410, SLC39A7, TSTD1, SIRAL2, MYL6, FLYWCH2, PPP1R7, REX1BD, IQGAP1, SMARCE1, PNPLA8, CLPB, PPM1B, DES, GJB6, ARRDC3, HK1, COLQ, RHOC, CYCS, KLHDC3, NDUFB2, BRD8, PDLIM2, ATP6V1F, ECHDC1, UQCC4, UGDH, CYP51A1, DDX5, ST8SIA4, NQO2, STRN3, TSC22D4, SYTL1, PPRC1, IL17RC, CASP2, HRAS, ASMTL, CTF1, TMEM150B, HNRNPD, WFDC5, SF3B1, B4GALNT3, RNF170, FOXE1, MPRIP, SFN, ESRRA, NR4A1, CYP1A1, EIF3A, SERINC5, COPS7A, IER5, GRIP2, SRSF2, PKP4, INAVA, SRRT, PARVA, CRNN, MALL, ISCA1, HIP1R, LGALSL, C1orf116, MSMO1, PIP4K2C, SH3BP5L, CXCL16, TMC6, UBALD2, MPC1, ADSL, MAX, SMAD2, CAPN1, FNDC10, TTC38, BECN1, ACADL, PPP1R10, NEK7, SLC10A6, PLEKHN1, PFDN6, FAM3B, SLC5A6, MAOB, DAZAP1, PRLR, BANF1, CERS5, KLF10, UBAP1, PEX16, PRDX6, OXR1, FAM43A, NSUN2, MSMP, SIRT7, HBQ1, BTG2, AQP6, RAB24, EGLN3, LGR6, TGM2, RBM42, ASCC2, IGFBP3, SEMA4C, NCOR2, GAL3ST2, GPX3, TBL1X, ZNF598, NAA10, ZNF384, IFNLR1, RACK1, B4GALT4, GADD45GIP1, QSOX1, CXCL12, DEDD, ROMO1, HSDL2, ARF4, PNP, NKPD1, DDX27, RBBP8, CTBP1, ETNPPL, RHBDD1, B9D2, AKAP1, PRSS53, H2BC21, PABPN1, SLC12A7, ESRP1, NCSTN, COXFA4, RRBP1, CNTROB, JUP, MRPL23, TPGS1, DST, MIER1, GLRX2, CAT, EXOC3, UBP1, SPTSSB, EHD1, VPS13D, ALS2CL, RAB5B, TMEM50B, PLA2G3, LGALS9, RPS14, ACO1, GABARAP, CTTNBP2, JMJD6, HBEGF, AHCYL2, IGFBP6, GSK3A, ZWILCH, ODC1, MR1, PNN, ALDH3A2, PLD3, TACC2, HGSNAT, PLPP3, TSPAN31, IL1RAP, PAPOLA, ZNF581, PRSS35, RHOD, TMEM229B, COL3A1, NECTIN1, DDX3X, APOD, PIN4, SLC30A1, POFUT1, TRD, FKBP11, STAP2, SF1, BAG1, FLOT2, TUFT1, CDC34, SERF1A, SAMD4B, BUD31, S100A11, TMEM80, DEDD2, ETS2, CYSTM1, SPG7, FYRD1, BCL6, CCT3, CGN, MRPL14, PI3, ATG4D, CHTOP, PSAT1, SEMA4B, RBM3, PLXNB1, CLYBL, ZNF185, COQ2, RXRA, SUPT5H, MARK2, SOCS3, SDR42E1, PNPLA2, ESD, LTB, LSM12, SLC25A42, RRP12, DNAJB6, PTPRCAP, G3BP2, ANK3, ARFIP1, SPINK5, HSPD1, DDB2, PDE6A, IGFBP2, CAST, NOXA1, CHP1, GDPD2, CKB, ARG1, HNRNPH1, MAOA, WNT5A, ID1, TGM5, GLUD1, PTPMT1, NCK2, CSKMT, PGAP6, POLR1F, NRARP, NARF, TICAM1, CYP26A1, IVNS1ABP, CCL20, NSDHL, MTRFR, UBE2H, SMAD6, ARL4A, UTP14A, RUFY1, ZNF385A, KRT14, PTPRF, PPIF, KCTD11, DYNLRB1, TPI1, LIMK2, CHID1, MRPS33, HDAC1, RSRC2, MLX, ECHDC3, TDRP, ILKAP, RABGGTA, PCBP2, COX14, TMEM185A, ADCK2, CDH3, LYPD2, BRMS1, TUBA4A, CDO1, LETM1, RAPGEFL1, GNL3L, CSDE1, FUT4, HNRNPDL, ZNF428, NOP56, DNASE1, IL22RA1, DBNL, NET1, SPTBN1, NEDD9, CCT6A, MRRF, NKIRAS2, SUGP2, NDUFB6, SNRPN, CDC42EP4, SPARC, IGLL1, PFKFB4, SLC38A2, JCHAIN, OVOL1, BNIP3, FBXO17, SCNN1A, GSN, SLC25A40, RIGI, PLEKHM2, MIF4GD, PRXL2A, SURF1, HERC4, CTNNBIP1, DUOXA2, PRKAB2, SDR16C5, PPME1, TRIM35, MRPL12, CAMSAP3
Column: 41598_2018_37397_MOESM13_ESM.xlsx-EDGER_D0_VS_D7_WO_B29-gene_short_name
Caption: Dataset S6-(1)

Genes (610): PNP, ELOVL1, PTPRF, VMP1, RAB11B, SLC4A2, TMEM63B, SCRN1, PNPLA2, GPS2, A2ML1, CTNNBIP1, SLC25A3, IGFLR1, NET1, TUBB, MAT2A, HSPA1A, TPGS1, TMEM88, MRPL12, SERPINB4, TRAPPC12, SUGP2, ZSWIM4, TMEM161A, HSPA8, CCL5, PKP4, SLC37A3, PFKFB4, MRPL14, TUFT1, MNMIP1, ZFP36L1, NSDHL, MRRF, GSTM4, PROM2, PPP2R5C, TGM3, DSC2, MIF4GD, HNRNPDL, POFUT1, CDS1, CSTB, DARS1, TP63, PCDH1, HK1, CLDN4, TFB2M, RND3, RIGI, TGM2, CBX4, ACTB, SF3B1, TAGLN2, SQLE, FNDC10, DSP, COLEC12, LTO1, MPDU1, GABARAP, ALDH1A3, DDX39B, ATXN2, SSH3, DCN, TNPO2, LTB, SACK1G, UAP1, NHERF2, GNL3, IER2, CMBL, RNASEK, IGFBP2, MAOA, LRAT, RGS1, CHI3L2, PRSS8, PDLIM2, AMIGO3, TMC6, SEMA3F, EDN1, GJB5, SEC14L1, UTP14A, CGN, SLC6A4, ADCK2, PPIF, IER5, BRMS1, ZDHHC1, GATM, CDKN2B, RCC2, BMP2, PAM16, POLR1F, GPR39, LRRC3B, VGLL4, SLTM, MESD, ID1, SEMA4B, ARL5B, CLK1, NCOR1, SIRAL2, CS, RSRP1, SETD5, JMJD6, RNF5, SOCS3, SLC25A42, VPS13D, ERRFI1, PIGL, PITPNA, AMBRA1, RBM42, WNT5A, SFRP1, TMEM150B, BCL3, ANXA4, RCAN1, CD3G, DUOXA2, YWHAG, MFHAS1, FYRD1, PEDS1, CRTAP, PAPOLA, TTR, RNF220, SUPT5H, STK17B, LAPTM5, ZNF598, DPY30, CSRNP1, TRIM35, SLC67A1, UBE2H, ISCA1, FAM3B, DUSP1, CASP2, CERS5, NHP2, MYC, NKIRAS2, NR4A1, QSOX1, MYL9, EGLN3, CTSK, ICAM1, GFRA2, NUDCD3, AQP6, PARVA, LYPD5, SLC25A25, PER1, BAIAP2, CLPB, MAOB, TPRG1L, FNBP1, PFKFB2, NUCB1, IL18BP, NASP, LUC7L3, DGKA, MPC1, EVA1B, PIGQ, CCDC106, MAP3K8, ANXA1, BAAT, EFHD2, DHTKD1, P2RY2, MTA2, PHF12, TRAK1, FAM131C, ABCB8, SEL1L3, FOXP1, GSN, FOS, LETM1, GSTM3, DDB2, ZDHHC7, NDUFB6, PRDM1, SEMA4C, PRICKLE3, CXCL12, RHOB, ATP6V1C2, CRYL1, FOSL1, BPNT2, SAP30, SPG7, PHLDA1, AREG, MRPL2, TRIB1, MYADM, TTC38, GNB1, ULBP3, CTTNBP2, FKBP11, LYPD2, SULT2B1, UBALD2, EIF3J, INAVA, ADORA2B, MYL6, ZWILCH, JUN, PIM3, SLC30A1, SLC4A5, LAS1L, CTF1, ATP1B1, PDXK, PLIN3, EHD1, B9D2, PLAUR, ADAM15, ASCC2, C3, CSNK1G2, UQCC4, ACADL, PPP1R18, ZYX, ZNF385A, TMEM79, SLC25A12, SLC25A5, ZMIZ1, TOB2, MIPEP, ROMO1, SLC12A7, KATNA1, STEAP3, SPIRE2, EFNB1, SIRT7, LGALS9, BTG2, MAFG, UPK3B, ACTN4, TRAPPC2, CD99, EIF3A, NQO1, TPT1, BMP1, CYP2C18, THBS4, BRI3BP, TTLL10, EPHA2, TIAL1, MT-ND4L, BNIP3L, PLEKHG6, NXT1, PRDX6, DBNL, CCDC167, CXCL16, FOXN3, UGDH, RETREG3, AOX1, FAM81A, PFDN6, MMP2, CYCS, NYAP2, PPP6R2, GLRX2, FOSB, SLCO4A1, PPP1R15A, TSC22D4, SLURP1, GIPC1, RNF41, LYPLA2, DUSP3, KREMEN1, SUGT1, HNRNPH1, SNRNP70, LDB1, ZC3H12A, ATG4D, NME4, WLS, OVOL1, CRYBG2, EEIG1, RACK1, ID2, BCL6, MID1IP1, RRP7A, GPR3, RNF181, OSGIN1, REX1BD, VHL, MAP1LC3A, ACTA2, BANF1, EPHA1, TMPRSS13, RSRC2, BRD2, MARK2, JUP, FLYWCH2, CARS2, IDH3A, PLD3, TMEM125, SLC20A1, H2BC21, PBX2, DDX46, H1-0, FOXK2, CD74, DYRK3, SAT1, PLCXD2, DEDD2, HMSD, HSD17B2, PPM1L, CDC42BPG, DUOX2, FBXO17, CDC34, SERTAD3, ARL4A, LRRFIP1, TMEM185A, APOD, SERPINF2, ARF4, HDAC10, MSMP, SPSB1, CKB, PMVK, ANK3, TACC2, B4GALT4, MPST, SRSF2, SERF1A, MR1, TMA16, JUNB, IER3, KBTBD4, EGR1, CHTOP, HRAS, CXCL14, LSM7, PHF13, RTL8C, TUBB6, JCHAIN, GLUL, SLC14A1, SERINC5, BHLHE40, PLA2G3, AKIP1, UNC119B, PLXNB2, DALRD3, B4GALNT3, IST1, CNDP2, USF2, ECM1, MCL1, WDR83, RPS14, MAST4, MRPL10, RRP12, TNFRSF6B, ACO1, TENT5B, FAM174B, RUFY1, PRLR, SUSD6, PTGS1, PEX16, RARA, CHMP7, LMNA, GLRX, IVNS1ABP, CNTROB, EME2, MAX, KCNK5, TBL1X, SLC35G2, DUOXA1, IL1A, CANT1, YIPF3, DHRS12, CAMSAP3, IFT22, SHKBP1, LGALSL, PPP1CB, KXD1, TRD, AVPI1, ARRDC3, UTP18, PLS3, SLC25A29, FLOT2, PLTP, CD44, CYP1A1, AIFM2, PABPN1, C2CD2L, SNRPG, TMEM80, IQGAP1, OSBPL5, NOP56, COX14, CHID1, DDX27, ST6GALNAC2, ZC3H18, IGLL1, DUSP6, FABP4, SC5D, DTX2, TRABD, MRPL45, IGFBP3, TNFSF9, TGM5, IGFBP4, UFSP2, SLC25A40, SFN, TSTD1, ODC1, ILKAP, KLF10, RASL11A, GADD45A, SH3BP5L, SERPINE2, SFT2D2, MYO19, PNN, CTXN1, TPM4, NIP7, GRN, PLIN2, MT-ND2, COL3A1, HNRNPD, STAT3, SURF1, SUSD2, ZNF581, CLYBL, EML2, SSR4, RNF121, ATF3, ZFP36, MAP4K4, RWDD2B, COQ2, IL20RB, MFAP4, RALGAPA2, NAA10, COL1A1, ARPC5L, KIF1C, CDK4, TDRP, PPRC1, ZMYND19, TJP3, SAFB, CUTA, COPRS, ETS2, CTCF, TICAM1, POMC, MRPL43, DAZAP1, CFAP73, GDPD2, PLVAP, ZNF217, NCSTN, EGR2, AP1B1, MUC1, TIMM10B, NHERF1, PPP1R7, PRKAB2, ZNF282, HIP1R, KLF4, RARRES2, PTGER4, SDHA, TMPRSS11A, SON, ECHDC1, BUD31, EXOC3L2, LMBR1, NOCT, PCNP, ARPC4, ITPRIP, EGR3, PDE7A, NECTIN1, SRSF5, F2RL1, ECHDC3, DNASE1, CLDN7, UBXN1, MT1E, KRT15, MFSD2A, IL36R, LARP7, DST, KRT14, RMDN3, HOXC5, TNFRSF12A, TSPAN4, NOP58, FKBP8, SARAF, SORT1, ACTG1, PGAP6, AP1S2, PAFAH2, HGSNAT, HBEGF, SMTN, CDKN1A, SNRNP48, FAM43A
Column: 41598_2018_37397_MOESM13_ESM.xlsx-EDGER_D0_VS_D14-gene_short_name
Caption: Dataset S6-(1)

Genes (269): H1-3, TP63, KRT5, SEMA4B, CAV1, HMGB2, PNRC1, RARA, ARG1, OSBPL5, CHID1, RND3, PBK, PRSS53, KRT6B, KPNA2, BTG2, BUB3, AKAP8L, CCNF, S100A5, SLC20A1, ADAM15, PPP1R15A, MTCH2, TPM4, ACTG1, CUTA, TACC3, DES, CKS2, ARHGAP1, LDHA, PRDM1, PLAUR, SLCO4A1, AURKA, GJB6, KIFC1, SKA3, KMT5A, KRT15, RACGAP1, ANKRD24, ECHDC3, TRPV4, DNAJC30, BAG6, DLGAP5, GSTM4, MID1IP1, TMEM164, STUB1, ZFP36, TIPE1, HMGB1, KRT19, CYYR1, CLTB, NCAPD2, MISP, RAP2B, LAMP1, DDB1, PLK1, ECT2, BIRC5, IRF6, BEST2, HRAS, KLF10, CAT, PMF1, FGFBP1, ANXA2, OVOL1, TTLL12, SC5D, MND1, ERRFI1, REXO2, INPP5A, SACK1D, PRC1, HBEGF, PSAT1, TROAP, HSPA1A, EIF1, DUSP6, OSGIN1, MAOA, ESRRA, LRRC3B, ATXN2L, GSTM1, BET1, HERPUD1, PPID, RGS1, NCMAP, TIMP1, LXN, ENSA, CDK1, TRIM28, ANLN, JUP, TGFBI, PTGR3, ESPL1, F2RL1, KRT14, KIF22, DEDD2, KIF23, H1-2, DLST, LMNA, PCLAF, IGFBP6, MAGIX, RHNO1, RCAN1, LPCAT3, NME4, SFRP1, HJURP, CTNNBIP1, ZFP36L1, CIRBP, TOP2A, PERP, FKBP4, ATF3, MRPL14, FRRS1, KIF11, PLPP3, NEK2, SERTAD3, CDC20, CCNB1, BHLHE40, CENPF, DSP, EGR2, ASS1, ITSN2, MCL1, FAH, CCN1, RAB18, CLN8, H1-10, KDR, CD9, ABHD4, RHOB, LPO, CLDND1, SNAI2, MKI67, MKNK2, STAT3, RAD21, DAPL1, CBR3, EIF4A2, PKM, CENPT, ZYX, ATXN7, MPRIP, KRT36, FOSL1, BAG5, SIRAL2, LGALS1, PTDSS1, ADORA2B, TOB2, CCNA2, JUN, AEN, AK2, BORA, WARS1, TRIB1, PHGDH, PIM3, EFNB1, BCL10, FOSB, KIF20A, MIPEP, NUSAP1, RETREG3, SMARCE1, CDKN3, STMN1, ICAM2, EVI5L, AZGP1, SERPINB2, TIPARP, HSPB8, MIDN, SPC24, MYO5A, ANXA5, MFSD2A, IGFBP2, LDB1, DBI, CENPM, ITGB4, MUC1, MEF2D, CSRNP1, EPHA2, MTHFD1, EGR3, ARL5B, CLDN1, SLC25A33, EEF1AKMT1, CRYAB, PUS1, SEMA3B, NONO, CDKN2B, ATIC, SPTSSA, KIF2C, PIK3R2, TXNIP, KRT35, GNS, BUB1B, TUBA1B, MYC, GAPDH, RRM1, GLUD1, SYNE2, PLOD1, CDC25B, KLF4, FNDC10, H2BC21, RNASEH2A, PLEKHM2, LMNB2, ARID4B, CDCA8, ANKRD9, ETS2, NR4A1, UBE2C, FCGRT, COL16A1, DUSP7, ETHE1, ODC1, MXD3, PHLDA1, PTTG1, H1-0
Column: 41598_2018_37397_MOESM13_ESM.xlsx-DESEQ_D0_VS_D1-gene_short_name
Caption: Dataset S6-(1)

Paper: PMC6345883 (part 5 of 17)
